Source: Rummagene, which extracts columns of genes from supplementary tables. Genes are given as human symbols even where the study used another organism, and not in the table's order.

Genes (29): ABCB1 ABCC2 ABCG2 CYP1A1 CYP1B1 CYP24A1 CYP26A1 CYP2B6 CYP2C18 CYP2C19 CYP2C9 CYP2S1 CYP3A4 CYP3A7 HSD17B11 PLGLB1 SERPINA7 SLC10A1 SLC10A2 SLC15A1 SLC22A3 SULT1B1 UGT2B10 UGT2B11 UGT2B15 UGT2B17 UGT2B28 UGT2B4 UGT8
Column: ao9b03514_si_002.xlsx-S5-Table_S4_ADME_Genes_which_are_differentially_expressed_between_Hepatoblast_day_14_and_hPSC-HESC_day_25
Caption: ao9b03514_si_002.xlsx

Genes (10): APELA APOC1 ARHGAP28 CYP26A1 DOCK11 DUSP6 FST SAMHD1 STOM TXNIP
Column: ao9b03514_si_002.xlsx-S6-Unnamed_2
Caption: ao9b03514_si_002.xlsx

Genes (29): ANKRD1 CDH1 CUBN CYB5A DPP4 DUSP10 ELAPOR2 ENPP5 GCNT1 GLT1D1 ITGA9 KDR LOX MT1F MT1G MT1H MT2A MYCT1 NUDT4B PDE3A PTN RASGEF1B SLC43A1 SLC9A9 TMOD1 TTC39C TTN VCAN ZEB1
Column: ao9b03514_si_002.xlsx-S6-Unnamed_3
Caption: ao9b03514_si_002.xlsx

Genes (13): ADGRG7 ARRDC4 COL14A1 CXCL5 CYP2S1 DAB1 HP KCNJ13 KLF5 MACC1 PAG1 PSAT1 UGT8
Column: ao9b03514_si_002.xlsx-S6-Unnamed_4
Caption: ao9b03514_si_002.xlsx

Genes (37): ABCG2 ACSM3 ANKS4B APOH ASS1 C1orf116 C3 CDH6 CPN1 CTH CYP1A1 DCDC2 DUOX2 FETUB GJA1 HMGCS2 ITIH2 LAPTM4B MEP1A MTTP MYO9A ONECUT1 ORM1 ORM2 PEG10 PROM1 RASD1 RBP2 SERPINA7 SLC15A1 SLC17A1 SLC22A3 SPRED1 TM4SF1 TMEM207 VIL1 XPNPEP2
Column: ao9b03514_si_002.xlsx-S6-Unnamed_5
Caption: ao9b03514_si_002.xlsx

Genes (156): ADAM19 ADAMTS18 AIG1 AMOTL1 ANGPT2 ARL4D ASB5 ATP12A CALB1 CALCR CAP2 CASTOR2 CCKBR CCL2 CDC42EP3 CDCA7L CER1 CHL1 CLMP CLVS2 CNN1 COLEC12 CPT1A CST1 CST4 CTSV CXCR4 DAAM1 DIAPH3 DIO3 DPPA4 DSCAM DUSP4 EDA ELK3 ELOVL2 ENC1 EOMES EPHA2 EYA2 FAM13C FAM184A FGF17 FOXQ1 FZD8 GATM GLDC GNAL GPR183 GPR37 GPSM2 GSC HAS2 IER3 IGFBP5 IL17RA INPP4A ITGAV ITM2A ITPRID1 KCNH8 KLF8 LEFTY1 LEFTY2 LGR5 LHX1 LIX1L LMCD1 LMNTD1 LRIG3 LRRC7 LUM MACF1 MAGI3 MAMDC2 MANEA MATN3 MIXL1 MRPL22 MXRA5 MYADM MYOCD NALF2 NANOG NETO2 NEXN NFKBIA NODAL NOG NPPB NR4A3 NRP2 NTN1 NUDT4 OLR1 OR5P2 OR5P3 OTX2 OVCH2 P3H2 PABIR3 PAQR5 PARP14 PCDH10 PDE10A PDZK1 PDZRN4 PLPP4 PLRG1 PLSCR1 PLXNA2 PMAIP1 PORCN PPFIBP1 PRIM1 PSIP1 RAP2A RASGRP1 REP15 RNF152 ROR2 S1PR3 SEMA3E SERAC1 SERHL2 SERPINB9 SERPINE2 SFRP1 SH3BGR SHISA2 SHISAL2B SLC16A10 SLC39A8 SLCO2A1 SORCS1 ST8SIA4 STEAP2 TAGLN TENM2 TMPRSS11E TNC TNFRSF11B TNNC1 TRDN TRHDE TRIM25 TRPA1 TRPC4 TWF1 USP2 VANGL1 WDHD1 WLS ZBTB8A ZDHHC2 ZNF521
Column: ao9b03514_si_002.xlsx-S6-Unnamed_6
Caption: ao9b03514_si_002.xlsx

Genes (42): AADAT AASS ACSL1 ANXA3 BMP2 C5 CPE DNAJC15 EDIL3 EPSTI1 FLRT3 FLT1 GALNT3 ITGA6 KCNT2 KIT KRT18 KRT19 KRT8 LAMB1 LPGAT1 MBNL3 MMP14 MT1E MT1M MT1X MTHFD1 MYOF PAIP2B PLCE1 PRDM1 PRKAA2 PTPRM RELN SEMA6A SEMA6D SLC2A3 SLC49A4 TC2N TDRD7 TMC7 TMEM185A
Column: ao9b03514_si_002.xlsx-S6-Unnamed_7
Caption: ao9b03514_si_002.xlsx

Genes (18): ADAMTS9 BHLHE40 CADM1 DNMT3B EDNRB FBN1 FLRT2 FRZB MET MYL4 PCDH7 PHLDB2 SEMA4D SIPA1L2 SLC1A1 SLC7A11 SORL1 TMEM88
Column: ao9b03514_si_002.xlsx-S6-Unnamed_8
Caption: ao9b03514_si_002.xlsx

Genes (133): ACAT1 ADD3 ADGRD1 AFM AFP ALDH1A1 ALDOC AMDHD1 ANGPTL3 ANLN ANPEP ANXA4 APOA4 ATP1B3 BHMT BICC1 CA5A CAT CCDC141 CCDC68 CCNA2 CGNL1 CHST9 CLIC6 CPN2 CTSE CXCL16 DGAT1 DPEP1 DPYS EMB EPB41L4A EPHX4 F2RL1 FAM151A FBP1 FKBP5 FMO1 FMOD FZD7 G6PC1 GALNT12 GLYATL1 GNS GPC3 GSTA1 GSTA2 GSTA3 GSTM3 GXYLT2 HABP2 HAL HAVCR1 HOMER2 HPD HPX HS6ST2 IFITM2 IFITM3 IGSF1 IL18 IQGAP1 ITGA1 ITIH4 KCNJ16 KNG1 LGALS3 LGSN LPA LRP2 LRRC1 LY75-CD302 MANBA MAP7D2 MAT1A MCM6 MIA2 MPZL2 MS4A10 NDRG1 NEU1 NFIB NNAT NPNT NR1I3 OAT PAH PAQR7 PARM1 PCSK5 PGM2L1 PKM PON3 PRTG PWWP3B RASEF RBP5 REEP1 RIDA RPS6KA3 S100A14 SEMA3C SERPINA6 SERPINC1 SERPINF1 SGCB SIAE SINHCAF SLC13A5 SLC16A4 SLC17A5 SLC19A3 SLC1A3 SLC38A3 SLC38A4 SLC41A2 SLC7A2 SLC7A7 SLCO4C1 SOAT2 SPP1 SULT2A1 TCP11L2 TDP2 THRB TMEM41A TMT1A TTR UGT2B7 UNC93A XKRX ZG16 ZNF730
Column: ao9b03514_si_002.xlsx-S6-Unnamed_9
Caption: ao9b03514_si_002.xlsx

Genes (65): A2M ABCC2 ALB ALDOB AMOT BAMBI BRIP1 CD68 CFI CPS1 CYP4X1 DGKK DPPA3 ENPP2 EXPH5 F2 FABP1 FREM2 GPR101 HSD17B11 HSF5 HYKK INAFM2 KANK4 LCP1 LYPD6B MAOB MAP2K6 MBL2 MME NLRP7 NOX4 PDE5A PDGFRA PLA2G7 PLG PLGLB1 PLGLB2 PNPT1 PPEF1 RAPGEF5 RFX6 RND1 ROBO2 SAXO6 SCN7A SESN3 SGPP1 SLC10A1 SLC16A6 SLC23A2 SLN SMLR1 SPINK1 SPTLC3 SULT1B1 SYTL5 TAFA4 TFPI TGFB2 TIMP2 TTC39B UGT2B10 UGT2B11 URAD
Column: ao9b03514_si_002.xlsx-S6-Unnamed_10
Caption: ao9b03514_si_002.xlsx

Genes (137): ABI3BP AGMO ANXA1 ANXA13 AREG ARRDC3 ASAH2B BNIP5 C6 CA3 CCL20 CD109 CD3D CDCP1 CDH17 CDH3 CDS1 CDX2 CEACAM5 CEACAM6 CFH CIDEC CLIC5 CLRN3 CYP1B1 CYP24A1 CYP2B6 CYP2C18 CYP2C9 CYP3A7 DNASE1 DPYSL3 DSG2 DUOXA2 DUSP5 EGF ERO1A ERP27 FABP2 FAR2 FUT2 FXYD3 GABRA2 GBP1 GBP3 GC GCNT3 GDA GPRC5A GPX8 GUCY2C HEPH HHLA2 HK2 HNF4G HSD3B1 IL2RG IPMK ISX ITGA2 ITGB8 ITPR3 KRT20 LAMA1 LAMA3 LAMB3 LAMC2 LBP LCT LGI4 LIPH LRRC19 LRRC66 MALL MALRD1 MELTF MGAM2 MGAT4A MMP1 MPZL3 MS4A18 MUC13 MUC3A MUC3B MYO1A MYO7B NOX1 NR1H4 NR6A1 OPHN1 OTULINL P2RX4 PAM PDCD4 PDE9A PHYHIPL PLAC8 PLB1 PLD1 PLOD2 PRKG2 PRR15L QSOX1 RAB3B RARRES1 RIN2 S100G SERPINA3 SI SLC10A2 SLC18A1 SLC26A2 SLC26A3 SLC2A2 SLC3A1 SLC44A3 SLC51B SLC5A1 SLC5A12 ST6GALNAC1 STK39 TCF7L2 TDO2 TFF1 TIFA TM4SF20 TMEM236 TMEM45B TMIGD1 TMPRSS2 TSPAN1 UBD UGT2B4 USH1C VNN1 ZFP42 ZNF117
Column: ao9b03514_si_002.xlsx-S6-Unnamed_11
Caption: ao9b03514_si_002.xlsx

Genes (262): ABCA1 ABCC4 ACAT2 ACKR3 ACOX3 ACTC1 ACVR1B ADAM22 ADAMTS16 ADAMTS20 ADGRF4 ADGRV1 AHNAK AKAP13 AKAP19 ALPK2 ANKRD6 ANXA6 ATP2B4 B3GALT1 BMPR2 BNC2 BPNT2 BTG2 CADPS2 CAMK2D CAPN6 CBFB CCDC152 CCDC167 CCDC169 CCDC50 CD99 CDH2 CEBPZ CEBPZOS CHD7 CHML CKMT1A CLDN1 CNKSR2 CNMD CNTN1 COL4A1 COL8A1 CRABP1 CST2 CTBS DCAF5 DCLK1 DNM3 DPH6 DPPA2 EDNRA EFNA5 EGR1 ELL2 ELMO1 ENPP1 ENTPD4 EPHA4 EXT1 FAM171B FAM89A FAT4 FERMT1 FGF2 FHIP1A FLVCR2 FN1 FOXA2 FRRS1 FZD4 FZD5 GATA4 GATA6 GGCT GLB1L3 GMPR GPC6 GRHL2 GRIA1 GULP1 HACD2 HEG1 HERC5 HEY2 HGSNAT HIPK2 HLA-DRB1 HMCN1 HMGCS1 HMGN5 HOOK1 HOOK3 HPRT1 HSPB8 HTR1D ID1 IDO1 IL13RA1 IL6ST IRS4 ITGA5 ITGB5 JADE1 KCNN2 KIF5A LAMA2 LAMP3 LIFR LIPG LPAR3 LPAR4 LPP LRCH2 LRFN5 LRRN4 LRRTM4 LUZP2 MACROH2A1 MACROH2A2 MAN1A1 MAN1A2 MBNL2 MCCC1 MCUB MERTK MFAP5 MGST2 MLKL MMP16 MNS1 MRS2 MSMO1 MYB MYL9 MYO3A MYO5C MYORG NAV2 NCAM1 NECAB1 NECTIN3 NELL2 NRARP NRG1 NRK NTN4 ODC1 OR56B1 PALLD PCDH18 PCDHGB2 PDGFD PDK3 PDPN PDZRN3 PELI2 PHC1 PHLPP1 PIK3R1 PIP4K2A PLAAT3 PLCH1 PLPP3 PLS1 PLXDC2 PMEL PMP22 POLR3G POU5F1 POU5F1B PPP4R4 PRDM14 PRKAR2B PRKCA PRKG1 PRPS2 PSTPIP2 PTAR1 PTGR1 PTPRZ1 RAB31 RARB RBM46 RFLNB RHOBTB3 RNF19A RTN4IP1 SALL2 SAMD5 SCG3 SEL1L3 SEPHS1 SERINC3 SERPINB6 SETD7 SFRP2 SIRT1 SLC18B1 SLC30A4 SLC35A3 SLC40A1 SLC46A3 SLC5A9 SLC7A8 SLFN5 SMAD6 SMPD1 SMPDL3B SMYD2 SOAT1 SORBS1 SOX17 SOX2 ST6GALNAC2 ST6GALNAC3 STMN2 STRBP SULF2 SYNE3 SYT1 SYT11 SYT14 TAGLN2 TBC1D4 TBC1D9 TBX20 TCAF1 TERF1 TEX15 THYN1 TMEM150C TMEM255A TOX TOX3 TP53INP1 TPK1 TRAM2 TSPAN12 TTC3 TXLNG UNC50 USP3 USP44 UST VASH2 VAT1L VIM VSNL1 VWDE WDR35 YPEL2 ZBTB10 ZNF483 ZNF518B ZNF589 ZNF792 ZNF883 ZSWIM5 ZSWIM6
Column: ao9b03514_si_002.xlsx-S6-Unnamed_12
Caption: ao9b03514_si_002.xlsx

Genes (92): AADAC ABCB1 ACAN ACMSD ADAMTS12 ADGRG6 AGR3 ALPI ANKRD36 ANKRD36B ANKRD36C ATP8B1 BCAT1 BEX1 BIRC3 C18orf54 C5orf34 CALD1 CASP4 CASP5 CD44 CEACAM1 CEACAM20 CFB CLTRN CP CXCL2 CYP2C19 CYP3A4 DENND2C DEPDC7 DZIP1 ELOVL4 EMP1 ENAH ENPP3 ERAP1 ERRFI1 FERMT2 FGFR2 FZD3 GBP2 GDF15 GGT1 GGTLC3 GK GNB4 GPAT3 GPR52 HLA-A ICAM1 INSIG1 KCTD12 LDLR LOC102724197 MAOA MED12L NFKBIZ NID1 NPC1L1 OSBPL6 OSMR PAPSS2 PBLD PLP2 POF1B POGLUT3 PTBP2 PUS7L RANBP17 RFXAP RND3 RRAS SKIL SLC17A4 SLC44A2 SLC7A9 SQOR SYNE2 TGM2 TM4SF4 TMEFF1 TNFSF10 TRIM31 TSPAN8 TSPYL5 UGT2B15 UGT2B17 UGT2B28 UGT3A2 XPOT ZNF124
Column: ao9b03514_si_002.xlsx-S6-Unnamed_13
Caption: ao9b03514_si_002.xlsx

Genes (571): A1BG ABCA6 ABCA8 ABCA9 ABCB11 ABCB4 ABCC9 ABCG8 ABHD17C ABR ABRAXAS1 ACACB ACADL ACLY ACOT12 ACSL4 ACSM2A ACSM2B ACSM5 ADAM9 ADGRF5 ADGRL4 ADH1A ADH1B ADH1C ADH4 ADH6 ADRA1A AFF2 AGXT AJUBA AKR1C1 AKR1C2 AKR1C4 AKR1C8 ALDH18A1 ALDH1B1 ALDH4A1 ALDH8A1 ALPL ANK3 ANKS1A ANO1 ANXA2 AOX1 AP1M2 APAF1 APCS APMAP APOF AQP9 AR ARG1 ARHGAP10 ARHGAP17 ARHGAP18 ARHGDIB ARL15 ARRB1 ART4 AS3MT ASPN ATF5 ATP1A1 ATP2B1 ATP6V1B2 ATP9A AZGP1 B3GNT5 B4GALT6 BAAT BCHE BCL10 BCO2 BGN BHMT2 BLNK BMP2K BMPR1A BNIP3L BRWD3 BST2 C11orf71 C12orf75 C1QC C1R C1S C2 C4A C4B C4BPA C4BPB C5AR1 C7 C8A C8B C8G C9 CACHD1 CALCRL CAPN2 CARMIL1 CASK CASP3 CAVIN2 CCDC186 CCDC6 CCL16 CCND2 CCNG1 CD14 CD163 CD24 CD2AP CD38 CD4 CD53 CD5L CD74 CD93 CDH5 CDK7 CDO1 CES1 CFHR1 CFHR2 CFHR3 CFHR4 CFHR5 CKB CLDN7 CLEC1B CLEC4G CLEC4M CLIC1 CLSTN1 CLU CMTM4 CNDP1 CNTLN COLEC10 CORO1C CORO2A CPB2 CPED1 CR1 CRHBP CRP CTSS CXADR CXCL12 CYBB CYP1A2 CYP2A13 CYP2A6 CYP2A7 CYP2C8 CYP2D6 CYP2D7 CYP2E1 CYP2J2 CYP39A1 CYP3A43 CYP4A11 CYP4A22 CYP4F11 CYP4F2 CYP4F3 CYP8B1 DCN DCPS DCXR DDO DHODH DHRS11 DMGDH DNAJC12 DNASE1L3 DOCK10 DPY19L3 DPYD DSC2 DST DTNA DYNC2H1 EHHADH ENG EPCAM EPHX1 ERMP1 ERV3-1 ERVH48-1 ESRP1 ETNPPL EZR F11 F13B F3 F5 F8 F9 FAM135A FAM13A FAM169A FAM3C FAR1 FBN2 FCER1G FCGR2B FCGR2C FCGR3A FCN2 FGD6 FGL1 FGL2 FLNB FLVCR1 FMO3 FNBP1L FSTL1 FUT8 FYB1 GAB1 GADD45B GALNT7 GBP4 GBP7 GCKR GCNT4 GFRA1 GIMAP4 GIMAP8 GLA GLS GLS2 GLYAT GNA11 GNE GNMT GNPAT GOLM1 GOT1 GPAM GPD2 GPHN GPLD1 GPR65 GPX2 GRAMD1B GRB14 GREM2 GRK3 GYS2 H4C8 HAMP HAO1 HAO2 HEXB HGF HILPDA HIP1 HJV HKDC1 HLA-DRA HLF HMGCR HPR HRG HS3ST3B1 HSD11B1 HSD17B13 HSD17B6 HSPA4L HTRA1 IDH2 IGF1 IGF1R IGF2BP1 IGF2BP2 IGF2BP3 IGFBP1 IGFBP4 IGFBP7 IGSF3 IL13RA2 IL33 IL33R INHBC INHBE INPP5F ITGA3 ITGB6 ITIH1 ITIH3 ITPR2 JCHAIN KDELR3 KDM3A KDM5B KDM6A KIF2A KIFBP KLF9 KLKB1 KMO LAMC1 LAPTM5 LCOR LDHB LECT2 LEPR LGR4 LIMA1 LRG1 LYVE1 LYZ MAGED2 MAGED4 MAPK6 MARCKS MARCO MASP2 MB21D2 MFGE8 MFSD2A MLIP MLXIPL MMD MOB3B MOCOS MOSPD1 MPEG1 MPZL1 MRC1 MS4A4A MS4A6A MS4A7 MT1A MT1B MT1HL1 MTARC2 MTSS2 MYO1D MYO6 MYOM1 NAT2 NBDY NEDD4L NEO1 NFE2L3 NFIA NFIC NFIX NHERF2 NNMT NPC1 NPEPPS NPTN NQO1 NR1I2 NR4A2 NRAS NSUN7 NT5E NUGGC OCLN OIT3 OSBPL3 OTC P4HA1 PAK1 PALMD PAN2 PAPSS1 PCCA PCDHB5 PCK1 PDE6A PDK4 PDP1 PFKFB1 PGM3 PHLPP2 PIEZO2 PIK3AP1 PIP5K1B PIPOX PKIB PLA1A PLA2G2A PLA2R1 PLSCR4 PLTP PNP PNPO PON1 PPARGC1A PPP1CC PPP1R3C PPP2R3A PRG4 PROC PROX1 PRPS1 PRR13 PRSS23 PRSS8 PSEN1 PTBP3 PTPN13 PTPRB PTPRC PXDN PXMP2 RAB11FIP1 RAB25 RAB38 RAB3D RARRES2 RARS2 RASSF6 RAVER2 RDH16 REPS2 RGS1 RHOF RHPN2 RIT1 S100A10 S100A12 S100A9 SAA1 SAA2 SAA4 SACK1B SAMSN1 SCD SCGN SCRN1 SDS SERPINA10 SERPINA11 SERTM2 SEZ6L2 SFXN3 SIPA1L3 SKA1 SKP2 SLC10A5 SLC17A2 SLC1A2 SLC22A1 SLC22A10 SLC22A25 SLC22A7 SLC25A15 SLC25A24 SLC25A36 SLC27A5 SLC2A1 SLC2A10 SLC2A12 SLC2A14 SLC36A1 SLC39A10 SLC43A3 SLC47A1 SLC4A4 SLC6A1 SLC6A6 SLC6A8 SLC7A6 SLC9B2 SLCO1B1 SLCO1B3 SLITRK3 SLPI SMC3 SMOC1 SOS1 SOX4 SPARC SPATS2 SPATS2L SPIC SPINT1 SPINT2 SPP2 SPRYD4 SQLE SRGAP1 SRGN SRI STAB2 STEAP3 STEAP4 STK26 STX3 STX7 SUCNR1 SUCO SULT1C2 SULT1E1 SUSD1 TAT TCEAL8 TCIM TENM1 TES TET1 TFR2 TGFBR3 THOC2 THRSP TIAM2 TLR3 TMED6 TMEM144 TMEM65 TMEM87A TMEM87B TMSB10 TNFRSF21 TRIM2 TRIM24 TRIM55 TRIM6 TSHZ2 TSPAN3 TTPA TTPAL TUSC3 TYROBP UACA UBAP2 UBE2Q2 UGCG UGT1A1 UPP2 USP12 VCAM1 VPS35 VPS4B VSIG4 WSB1 XDH XPR1 YWHAZ ZDHHC13 ZNF189 ZNF28 ZNF350 ZNF43 ZNF430 ZNF431 ZNF462 ZNF468 ZNF486 ZNF600 ZNF607 ZNF614 ZNF626 ZNF675 ZNF711 ZNF724 ZNF737 ZNF813 ZNF827 ZNF880 ZNF90 ZNF93
Column: ao9b03514_si_002.xlsx-S6-Unnamed_14
Caption: ao9b03514_si_002.xlsx

Genes (523): A1CF ABAT ABCA5 ABCC3 ABCD3 ACAA1 ACAA2 ACAD11 ACADSB ACO1 ACOT1 ACOT4 ACOX2 ACSL5 ADCY2 ADHFE1 AFMID AGMAT AGT AGXT2 AHCYL2 AHR AHSG AJAP1 AKAP5 AKR1B1 AKR1D1 AKTIP ALDH2 ALDH5A1 ALDH6A1 AMBP ANG ANKDD1B ANTXR1 ANTXR2 ANXA9 AP1S2 APC APOA1 APOA2 APOB APOBEC3D APOC2 APOC3 AQP3 ARHGAP11A ARHGAP11B ASF1A ASGR1 ASPA ASPH ASPM ATAD5 ATP6V0A1 ATP7B ATP8A1 AVPR1A B3GNT2 B4GALNT2 B4GALT1 BCOR BKGD BLM BRCA2 BUB1 C11orf24 C8orf88 CAMK2N1 CCDC125 CCN2 CCNB1 CCNB2 CCNE2 CCP110 CD177 CD200 CD47 CDC25A CDC6 CDCA7 CDH13 CDK1 CECR2 CELF2 CENPE CENPF CENPK CENPN CENPU CEP55 CFTR CGA CHAF1B CHEK1 CHKA CHPT1 CHRNA5 CIP2A CKAP2L CKS2 CLDN3 CLSPN CMPK1 CMTM8 CNN2 CNTRL COCH COG6 CPPED1 CR1L CRAT CREB3L3 CRIPTO CRTC3 CTSB CTSC CWC27 CXXC4 CYP3A5 CYP7B1 DCBLD2 DDC DDIAS DEPDC1 DEPTOR DGAT2 DIAPH2 DIO1 DLGAP5 DOCK5 DOP1B DSCC1 DTL DTWD2 DTX3L E2F3 E2F7 ECI2 ECM2 ECT2 EFEMP1 EGFR EIF5A2 ELF1 EMP3 ENPEP ENTPD5 EPAS1 EPB41L2 EPHX2 EPO ERLIN1 ESYT1 ETFDH ETS1 ETS2 EXO1 EYA1 F10 FAM111B FAM114A1 FAM162A FAM20C FANCB FANCD2 FANCI FANCL FAXDC2 FBLN5 FBXO17 FBXO5 FGA FGB FGG FKBP11 FMO4 FMO5 FOXP1 FRK FSBP FUCA1 GABRB3 GABRQ GALM GARIN1B GBA3 GDF3 GEMIN5 GIPC2 GJB1 GLUD1 GLUD2 GOLIM4 GPC4 GPCPD1 GPD1 GPM6B GREB1 GREB1L GRHL1 GRID2 GRPR GSTA5 H1-4 H1-5 H2AC12 H2AC17 H2AC19 H2AC21 H2AC4 H2AC8 H2BC11 H2BC14 H2BC17 H3C1 H3C11 H3C12 H3C13 H3C2 H3C7 H4C13 H4C4 HADH HAUS6 HDGFL3 HEBP1 HELLS HGD HJURP HMGA2 HMGB2 HMMR HPGD HSD17B2 HSDL2 ID2 ID4 IFIH1 IFIT1 IFITM1 IGFBPL1 IGIP IL17RD IL1RAP IL6R INA IQGAP2 IRAG2 IRF6 IRS1 ITGA4 JAM3 KIF11 KIF14 KIF15 KIF18A KIF20A KIF20B KIF23 KIF2C KIF4A KLB KLF7 KLHDC1 KLHL4 KNL1 KNTC1 KYNU L1TD1 LAMP2 LBR LEAP2 LGALS8 LGALSL LIN28A LIPC LMNB1 LNX2 LONRF1 LONRF3 LPCAT3 LRATD2 LRIG1 LRP1 LRP12 LRRC2 LRRC8B LRRCC1 LRRN1 MAD2L1 MAF MAP1B MASTL MBD2 MBNL1 MCF2L2 MCM10 MCM8 MDN1 MELK MIA2 MICAL2 MIS18BP1 MKI67 MLLT11 MLLT3 MORC4 MORN2 MPC1 MPP1 MSH2 MSN MTHFD2 MTM1 MUC20 MYLIP MYO10 MYO5B NCAPG NCAPG2 NCAPH NDC80 NEFL NEIL3 NEMP1 NMU NMUR1 NR5A2 NTAN1 NTS NUAK1 NUF2 OR52A1 PARD3 PCLAF PCNA PCSK6 PDE3B PDLIM3 PEBP1 PECR PELI1 PEPD PEX3 PHKA2 PIK3C2G PITPNC1 PLA2G12A PLA2G12B PLA2G1B PLAAT5 PLIN2 PLK1 PLK4 PODXL POLD3 PON2 PPM1D PPM1H PRAG1 PRC1 PREX2 PRKCQ PRKD3 PROS1 PROZ PRR11 PRRG4 PTP4A1 PUS10 PYGL QDPR RAB27B RAB29 RACGAP1 RAD51AP1 RAP1A RASSF8 RBBP4 RBKS RBP4 RBPMS2 RCC2 REEP6 RFC3 RFWD3 RFX7 RGL1 RGN RGS5 RHOU RILPL2 RMND1 RNF125 RNF128 RNF8 RPS6KA6 RRM2 RUMY1 RUMY2 RUMY3 RUMY4 SALL4 SAR1B SAT1 SAT2 SCAPER SCML1 SCN9A SCP2 SDC2 SEC24A SELENOP SEMA3A SEMA4G SERPINA1 SERPINA5 SERPIND1 SERPINF2 SERPING1 SGMS2 SGO1 SH3YL1 SIDT2 SKA3 SLC16A2 SLC22A5 SLC22A6 SLC25A20 SLC27A2 SLC30A1 SLC31A1 SLC35D1 SLC38A1 SLC39A5 SLC46A1 SLC4A7 SLC7A1 SLC7A3 SLC7A5 SLCO2B1 SLF1 SLFN13 SLIT3 SMC4 SMPDL3A SNTB1 SOD2 SORBS2 SORD SPHKAP SPOCK1 SPRED2 SPRY2 SPRY4 SRGAP2 SRPX STIL STRADB STX2 SUSD2 SYTL2 TAF4B TBC1D8B TBL1XR1 TBX3 TCAIM TCTN2 TEAD2 TEK TESK2 TF TFCP2L1 TFPI2 TFRC TGFB1 TICRR TIGD2 TIPIN TJP2 TM4SF5 TMEM200A TMEM37 TMEM62 TMSB15A TMT1B TMTC1 TOP2A TPP2 TPX2 TRAF5 TRAK2 TRIM38 TSPAN13 TSPAN7 TTK TUBB2A TUBB2B UCHL1 UGT2A3 USP54 UTP20 VCL VLDLR VTN WARS1 WDR44 WDR76 WEE1 WNT5A XRCC2 XYLB ZCCHC2 ZFP36L2 ZHX1 ZIC2 ZIC3 ZNF532 ZNF608 ZNF732 ZNF850 ZWILCH
Column: ao9b03514_si_002.xlsx-S6-Unnamed_15
Caption: ao9b03514_si_002.xlsx

Genes (12): AHR AR CDX2 E2F7 EOMES FOXA2 GATA4 KLF5 NANOG POU5F1 PRDM14 SOX2
Column: ao9b03514.nxml--gene_symbol
Caption: of the identified TFs showed differential expression between different developmental stages in our data (**Table 2**)  Differentially Expressed TFs Whose Binding Sites Are Enriched in the Different Developmental StagesaEOMESFOXA2GATA4KLF5NANOGPOU5F1PRDM14SOX2AHRE2F7CDX2AR

Paper: PMC7081255 (part 2 of 2)
